Paper: PMC9167620
Gene lists read by software from the paper's tables and supplementary files (Rummagene). Names were converted to human gene symbols, whatever the organism studied; row order is not kept.

Column: v1.xml-Table_1-Gene_s
Genes (38): TNFAIP3, TREX1, PEPD, SAMHD1, PSMB8, RAG2, RNASEH2B, STING1, C1QB, PTEN, PSMB4, C1QC, IFIH1, DNASE1, PTPN11, ACP5, KRAS, PRKCD, SLC7A7, DNASE1L3, C1R, ADAR, FAS, MAN2B1, ISG15, FASLG, P2RY8, RNASEH2A, IKZF1, RELA, TNFRSF13B, C2, C1S, CYBB, SAT1, PSMA3, RNASEH2C, C1QA

Column: v1.xml-Table_1-Protein
Genes (26): PTPN11, SHOC2, FASLG, PTEN, FAS, RAG2, SOCS1, TREX1, P2RY8, DNASE1, SLC7A7, IFIH1, KRAS, PSMB4, PSMB8, C2, ISG15, STING1, PRKCD, C4A, PSMA3, SAMHD1, TNFAIP3, DNASE1L3, SAT1, TNFRSF13B
